Source: Rummagene, which extracts columns of genes from supplementary tables. Genes are given as human symbols even where the study used another organism, and not in the table's order.

Genes (28): FOXG1 CCPG1 RELN JUND CCNDBP1 OPTN NRP2 NTM DCX AURKB TENM3 CDK19 NES CCNB1 NFKB1 LAMA4 GAP43 NEFL COL7A1 NLGN3 CDC50A GFAP COL1A1 SEPTIN4 SOX9 EGFR SEPTIN7 CDCA7L
Column: fmicb-09-01067.nxml--Symbol
Caption: Representative cellular proteins involved in maintaining NPC status were classified into five groups (Table **2**)  Cellular proteins associated with NPC cell fate altered by ZIKVDCXEGFRGAP43NLGN3NRP2NTMOPTNTENM3AURKBCCNB1CCPG1CDC50ACDCA7LCOL7A1COL1A1LAMA4RELNCDK19FOXG1JUNDNFKB1p53SOX9CCNDBP1GFAPNEFLNESSEPT4SEPT7

Paper: PMC5996093
